Gene lists read by software from the paper's tables and supplementary files (Rummagene). Names were converted to human gene symbols, whatever the organism studied; row order is not kept.

Genes (690): GNL1, VPS36, RAD18, VASN, GPATCH4, EIPR1, STK40, EXT1, BICRA, AFF2, ATL2, FBXO38, MGST1, TMCC1, PDGFRA, TAL1, CCDC33, CENPT, RNMT, PTK7, SRCAP, SAMD4A, SALL4, HYPK, RELN, SLCO4A1, CAD, SOCS3, ACYP1, SERPINB5, ADAP1, BLTP3A, DHX16, FOSB, POLM, LRFN4, CCNL1, THSD4, HSF1, PIK3R2, PRCP, PINK1, ENPEP, PREB, CDKL1, RSRP1, EXT2, ZNF184, KLHL29, BRMS1, LYRM2, NELL1, GSK3A, SLC15A4, CKMT2, ARHGEF10, ZNF454, SGPL1, MEOX1, PPP2R2C, SMTN, CEP152, CFAP43, RAD51B, CITED1, GPS1, GRAMD1A, KCNK2, PNPLA2, PRDM16, POLL, PDGFRL, GLIS2, AFAP1, ARMC12, RASEF, ENTREP3, RBPMS, ACTC1, DAB1, SCIN, CAMK1, GDF10, FRRS1, PDE5A, SYT9, HGS, AKAP17A, HASPIN, CDC20, CLIC5, NCOA1, VSTM2L, SPRED1, TSC22D3, ISLR2, FRMPD4, CEBPD, LACC1, WDR59, CYB561, SPMIP6, TSNAXIP1, LMTK3, ACTN4, GPX3, ZFYVE26, PAPSS1, ANKRD37, NFIL3, ZNF536, TBX1, CDH6, FRMD6, MED10, C2CD2L, VOPP1, EDIL3, VAT1L, LY6D, ICA1, FRMD3, GXYLT1, PDE1C, HPCAL1, MPP1, DGKQ, CIMIP6, ST6GALNAC6, RTL1, ARHGAP28, REEP6, CCN5, DSG2, LVRN, CHMP5, REM1, CMTR2, NFIX, ARRDC2, PIGZ, MROH2B, TBX18, DHX38, UBTD2, AGO1, CPNE9, DCLK1, TMEM120B, STAT1, CADM1, MMP23B, UCKL1, KCTD10, ARMH4, SPG11, FOLR3, PAK3, LETM1, NCKIPSD, MFAP1, PNPO, PTDSS1, CPZ, TMIE, JUP, ALS2, TRPC3, UBALD2, ANXA3, EMX2, ZPR1, PSMC5, USP13, SART1, POMGNT2, GTPBP1, BIRC2, COQ3, DYNC1H1, ZNF652, TMEM150C, SMAD9, TRARG1, NFKBIB, DHPS, KLC2, BMP5, TPRG1, TSPAN6, CA13, OLFM2, TIMM10, USP53, VWA5A, MEGF6, ZBTB1, TTC7B, CCDC9, C17orf114, YBX1, RAB8B, FKBP7, STAB1, CCDC61, RNASET2, HMCN2, LENG1, FBXL7, FOSL1, NREP, SOD3, OLFML3, TENM1, SGSM3, ETV2, NAGPA, BLVRA, RHBDL3, ZFYVE27, PRRX1, POSTN, HGSNAT, SEL1L3, CILP, PTGFRN, DNAJB12, NELL2, AKIRIN2, RIOK3, ZNF300, FMO3, RPS6KA2, CRYBG3, HS2ST1, DENND2A, ST3GAL5, SLC12A4, PTPN4, ADGRA2, CPSF1, ABCC5, CLP1, PIR, SPNS1, TTPA, RRP12, SPG7, COG5, TMEM106C, ZSWIM8, DACT1, HTT, NDOR1, GRIPAP1, COL1A1, APLF, KANK3, RESP18, TCF7, VANGL2, MMRN1, HIF1A, SAP30BP, UHRF2, IGDCC4, SNAI2, SH3PXD2A, UBE4B, PCP4L1, PES1, PROB1, TMEM39A, MYO10, ABCG8, MRPL48, KLHDC8A, RPL17, PLLP, HENMT1, TTYH3, SCN2B, TAF5L, TJP3, DHRS7, SAMD12, KANTR, RHEX, EP300, SVEP1, MAP1LC3C, ATP8B4, NPNT, BEGAIN, GMPR2, HOXA6, MKRN2, MCM7, SLC6A4, KCNJ11, ENPP6, KLF8, LAMA1, SP5, ROBO2, CDHR5, SNAP91, AQP3, ALDH1A3, DCAF11, KNTC1, UPK1B, DPP4, RBM23, TIMM17A, SLC28A3, IGFALS, GABRA2, ROR1, PCK1, PUS1, ITGBL1, NPLOC4, FLNA, PLCL1, RUNDC3A, PLEKHH1, EPM2AIP1, LEAP2, SPOUT1, CMSS1, KCTD1, SPNS3, EML6, UBR4, CNOT4, LCAT, ENTPD5, PAXBP1, CCDC80, HOXB8, MLXIP, EFNB1, TMEM47, B3GNT9, ZNF503, DUSP12, PNOC, SEC24D, DHX37, DTX4, DMPK, MN1, LARGE2, KCNA6, HBEGF, WBP2, DEPP1, PDE4C, SUN2, RHOBTB1, EEPD1, NRK, RAB42, CDCA2, NOC3L, CCND3, PCDH18, IL5RA, KDM5C, SLC25A33, NYNRIN, ZNF462, SEMA5A, NNAT, PRPS2, POPDC3, ZBTB24, BTG1, HEXA, DROSHA, UBE2E3, DR1, SNX18, CDKN1A, ACKR3, GREB1, SMO, ROBO1, MR1, AMIGO2, SERPINI1, RGCC, UBC, SFRP5, TTYH2, LASP1, MYH10, CDA, OXT, RSPH1, NTN1, CALCOCO2, CNN1, TRA2A, C3orf70, RSRC2, RPAIN, RHOU, CHCHD4, CACNB4, FHOD1, GALNT14, ZNF660, ARPC1A, UGT1A1, RNPC3, ZBTB16, PRLR, MMP16, SPRY2, MAD1L1, EXOSC10, MTHFD1L, POLR2C, JAGN1, HOXB9, RAB38, LRP1, CASQ2, ATG16L1, CNTN4, TMEM119, GLCE, BCL7B, FOSL2, TMTC2, SPRED2, NUDCD3, RASSF10, SOX15, ADIPOR1, FOXO3, ANGPT4, TTC39A, MEGF10, SHISA3, ITSN1, KCNJ8, PHC2, TUB, CPXM1, CDC42BPG, MPDU1, WDR91, CASKIN1, CDC37, BCL9, PMEPA1, POLE2, SRGAP3, PACSIN2, HERC2, GRIN2D, TRAM2, RAB20, TRIM14, SLC9A9, DNASE1L3, HIPK3, SFRP2, HRH4, KRT19, NME9, IGFBP3, PHKA2, BARX1, GLIS1, GLT8D2, PLAGL1, RO60, HK2, MICAL3, CLTB, SOCS2, FGF14, KMT2B, GPX7, DNAJB6, HOXA5, PTPRN2, ATXN2L, GATD1, PARP8, GULP1, C2CD2, LAYN, IGFBP5, LHCGR, CYP2F1, DPYSL3, YPEL2, COL3A1, DNAL4, MORC2, ALDOA, FKBP10, CHN1, CTH, KRT9, KCNH1, HACL1, PBX4, KRT35, ZNF768, TCP11L2, COL8A2, DSC2, COL1A2, SPP1, AFAP1L2, LIMK1, ADGRB3, MTOR, RHOV, TRIM39, LGALS3, ARL4A, GDF11, FRAS1, NLGN1, XRCC2, CD163, SUN1, IMPA2, ITPK1, AHNAK, SPIN1, SVIL, ATF6B, RBM39, POM121C, HEATR6, BBS7, DLX4, POU2F3, ASIC4, IL9R, GPKOW, CCDC160, NUDC, GDI1, MAFF, FAM222B, ADGRA1, MATN4, METTL23, TRIM25, GADD45G, CLTRN, KRT13, BAZ1A, DOHH, TGFB2, F3, EBF2, VILL, DHODH, KCNB2, GFRA3, LDHA, B4GALT1, EVA1B, KRT36, MAPKBP1, HSDL1, ZNF174, EIF2B4, HBP1, NEXMIF, PODN, MTFP1, NOC2L, DPH2, SYT11, HTRA4, CDH11, MYOM1, SLC47A1, CCNE1, CIBAR1, RFX1, BTRC, TRIM2, ARPC1B, ANPEP, ASGR2, C14orf132, TTL, KLF15, CREB3L1, CAPN6, FKBP5, PLEKHF1, ESR1, MAGI2, NPTX2, KCNN4, SQOR, EPHB6, TKFC, PHEX, RERG, EMILIN3, KLHL12, CTSV, SLC39A3, CRHR2, EEF1AKMT1, MTUS2, LHFPL2, SLC1A5, EP400, TGFB3, GABBR2, SACM1L, MAPKAPK3, TREM2, GPSM2, CNTN3, PGAM2, TGFBR1, METTL25B, TG, FGL1, RAI1, ZFP36, PHOSPHO1, INKA1, SIKE1, BABAM2, MND1, MET, SYT12, B4GALNT3, ARMCX2, PRKG1, TACC1, SF3A3, LZIC, NAV3, STK10, ACTG2, AJAP1, ZNF436, ASH2L, PKHD1L1, SIX2, AEBP1, MMP27, WDR20, HIVEP1, ABCF2, COBL, STK16, FADS1, LGR4, ENPP2, RCAN3, GLS2, PDLIM1, MAFK, PREP, ADGRG2, ACSM1, GAS2, CCDC171, EIF2D, SHLD1, C8orf34, SGK2, CHODL, FSCN1, SLC12A3, PSMC3IP, RNF125, RCN3, CPLANE2, PTER, PPARGC1B
Column: supplementary_table_s2.xlsx-Sheet1-Unnamed_1

Paper: PMC12630375
